Paper: PMC5896562 (part 18 of 67)
Gene lists read by software from the paper's tables and supplementary files (Rummagene). Names were converted to human gene symbols, whatever the organism studied; row order is not kept.

Column: NIHMS882515-supplement-Supp_Table_4.xlsx-GSEA_Genesets_Analyzed-NDUFB1
Caption: to annotate differentially enriched biological pathways (Fig. 2b, c, Extended Data Fig. 4, and **Supplementary Table 4a–f**)
Genes (1705): AARS1, ABCA2, ABCB8, ABCF1, ABHD4, ABL2, ACADVL, ACD, ACER3, ACO2, ACOT7, ACOX1, ACP5, ACSL1, ACTN1, ACTN4, ACVR2A, ADA, ADAMTS3, ADAP1, ADAR, ADAT2, ADCY7, ADCY8, ADD3, ADGRV1, ADH5, ADM, AEN, AFAP1L2, AGER, AGPAT2, AGRN, AHNAK2, AK1, AK2, AKAP1, AKAP12, AKAP8, AKAP8L, AKAP9, AKIRIN2, AKR1A1, AKT1, ALAS1, ALCAM, ALDH3A1, ALDH3A2, ALDH5A1, ALG6, ALX1, ALX3, AMFR, AMPD3, ANGPTL2, ANGPTL4, ANKRD27, ANKRD33B, ANKS6, ANLN, ANTKMT, ANTXR2, ANXA1, ANXA2R, ANXA4, ANXA6, AP2S1, AP3M2, APBB1, APEX2, APLN, APLP1, APOBEC3G, APOD, APOE, APP, AQP11, AR, ARAF, ARAP1, ARCN1, ARF1, ARF4, ARF5, ARF6, ARFGEF1, ARFRP1, ARG2, ARHGAP18, ARHGAP5, ARHGDIB, ARHGEF10L, ARHGEF11, ARHGEF12, ARHGEF2, ARHGEF37, ARHGEF9, ARID4A, ARL14EP, ARL4D, ARL6IP5, ARL8B, ARMCX2, ASIC4, ASNS, ASPH, ATAD2, ATF4, ATF6, ATG14, ATG2A, ATN1, ATP11A, ATP1A1, ATP2A2, ATP2B4, ATP5F1D, ATP5MC1, ATP5MC2, ATP5MC3, ATP5PB, ATP6AP1, ATP6V1B1, ATP6V1C1, ATP7A, ATP9A, ATR, AUTS2, B3GAT3, B4GALT6, B4GALT7, BAG1, BATF3, BAX, BBC3, BBLN, BBOF1, BBX, BCAR1, BCKDHB, BCL10, BCL11A, BCL2, BCL2L1, BCL2L11, BCL2L2, BCL7B, BCL7C, BCOR, BDH1, BDH2, BET1L, BEX4, BFAR, BHLHE40, BID, BIRC3, BLM, BLOC1S1, BLOC1S6, BMI1, BMS1, BNIP3, BNIP3L, BOD1L1, BPNT2, BRAF, BRCA2, BRD8, BRF1, BRI3BP, BRIP1, BRIX1, BSCL2, BTG2, BTG3, BTN2A2, BTN3A2, BTRC, BUB1B, C16orf89, C1QTNF1, CA12, CA2, CALD1, CALM3, CALR, CAMK2G, CANT1, CAP2, CAPN15, CAPN7, CARD8, CARS2, CASK, CASP8, CASP9, CBR3, CBX1, CBX8, CCDC85C, CCN2, CCNA2, CCNB1, CCNB2, CCNC, CCND3, CCNF, CCNG2, CCNH, CCNK, CCT4, CD164, CD200, CD36, CD63, CD74, CD82, CD83, CDC123, CDC20, CDC23, CDC25B, CDC27, CDC34, CDC42, CDC42EP4, CDC42EP5, CDC42SE1, CDC50A, CDC7, CDCA4, CDH1, CDH11, CDH13, CDH2, CDH3, CDK1, CDK11A, CDK4, CDK5R1, CDK6, CDK8, CDKN1A, CDKN1B, CDKN2B, CDKN3, CDS1, CELF2, CENPA, CENPF, CENPO, CEP55, CEP57, CERS1, CERS2, CERS6, CERT1, CETN3, CHAF1A, CHCHD10, CHEK1, CHEK2, CHERP, CHKA, CHM, CHPT1, CHST3, CHST6, CIRBP, CITED2, CKLF, CKMT2, CKS1B, CLCN2, CLDN12, CLDN7, CLGN, CLIC4, CLIP4, CLN3, CLN5, CLNS1A, CLOCK, CLP1, CLTC, CLTCL1, CMTM3, CNDP2, CNKSR3, CNN3, CNOT3, CNOT7, CNOT8, COASY, COBLL1, COIL, COL11A1, COL12A1, COL16A1, COL27A1, COL5A2, COPB2, CORO1C, COX10, COX15, COX6B1, COX6C, CPEB1, CPM, CPS1, CPT1A, CPT1B, CRB1, CREM, CRKL, CRYAB, CSGALNACT1, CSNK1A1, CSNK1E, CSNK2B, CSPP1, CSRP1, CTBP1, CTCF, CTDP1, CTHRC1, CTNNB1, CTNS, CTSB, CTSD, CTTN, CUL1, CUL4A, CWC25, CX3CL1, CXADR, CXCL16, CXorf38, CYB5A, CYB5R2, CYFIP1, CYFIP2, CYP1B1, CYP26B1, CYP2J2, CYP51A1, CYREN, CYRIA, CYTH3, D2HGDH, DAB2, DAGLB, DAXX, DBT, DCAF8, DCP2, DCT, DCTN1, DCTN3, DCXR, DDAH1, DDHD1, DDI2, DDIT4, DDT, DDX18, DDX19B, DDX39A, DDX41, DDX6, DEGS1, DEPDC1B, DFFB, DGCR2, DGKD, DGUOK, DHCR7, DHFR, DHRS1, DHRS2, DHRS4, DHX40, DHX58, DHX9, DIABLO, DIAPH1, DIDO1, DISP1, DISP3, DLC1, DLGAP5, DLX6, DMD, DNAJB11, DNAJB9, DNAJC12, DNAJC15, DNAJC6, DNAL1, DNALI1, DNMT1, DOCK1, DOCK11, DPM2, DPYSL3, DPYSL5, DRAM1, DTD2, DTX4, DUSP11, DUSP14, DUSP19, DUSP22, DUSP6, DUSP9, DUT, DVL2, DVL3, DYNLL1, DYRK2, E2F8, ECD, ECHS1, EDC4, EDIL3, EDRF1, EEF1D, EEIG1, EFHD1, EFNA1, EGLN1, EGLN3, EGR2, EHD1, EHHADH, EI24, EIF1AX, EIF2AK2, EIF2AK4, EIF2B2, EIF2S1, EIF2S2, EIF3A, EIF3B, EIF3D, EIF3E, EIF3H, EIF3J, EIF4A1, EIF4A3, EIF5, ELK3, ELOB, ELOC, ELOVL1, ELOVL5, ELOVL6, EMC10, EMP2, EMP3, ENDOD1, ENO1, ENO3, EP300, EPHA7, EPHB2, EPHX1, EPHX2, EPM2A, ERBB2, ERBIN, ERCC1, ERCC5, ERCC8, ERRFI1, ESD, ETFDH, ETHE1, ETS2, ETV1, EVPL, EXPH5, FAAH, FADD, FADS1, FAF1, FAM117A, FAM13B, FAM149B1, FAM53B, FANCI, FAP, FARS2, FASTKD3, FBN2, FBXO3, FBXO36, FBXO4, FBXO5, FBXO9, FCGRT, FDFT1, FEN1, FEZ1, FGD3, FGD6, FGF7, FGFR2, FGFR4, FH, FHL1, FIGNL1, FJX1, FKBP10, FKBP5, FLAD1, FLNB, FLRT1, FMO5, FMR1, FN1, FNDC3A, FNTA, FOS, FOSB, FOXJ2, FOXO3, FOXP2, FRAT2, FRMD4A, FRMD6, FRZB, FSTL3, FYRD1, GAB1, GAD1, GADD45A, GADD45B, GAL, GALNS, GALNT7, GAMT, GATAD2A, GATAD2B, GBP1, GBP2, GCHFR, GCLC, GCLM, GDI1, GDNF, GEMIN2, GFOD1, GGCX, GGT1, GIMAP5, GINS1, GJA1, GJB2, GLCCI1, GLDC, GLIPR2, GLO1, GLRB, GLRX, GMDS, GMFG, GMPR2, GNAI2, GNAI3, GNAL, GNAS, GNB4, GNG10, GNG11, GNG12, GNPDA1, GOSR1, GPAM, GPAT4, GPI, GPNMB, GPR107, GPR137B, GPR160, GPR176, GPRC5B, GPSM2, GPSM3, GPX7, GREB1, GRIK2, GRIN2B, GRK2, GRK5, GRPEL1, GRTP1, GRWD1, GSN, GSPT1, GSTK1, GSTO1, GSTP1, GTF2H3, GTF2H4, GTF2I, GTF3A, GTF3C6, GTSE1, GULP1, GYG1, GYG2, H1-6, H2AC4, H2AC8, H2AX, H2AZ1, H2BC17, H2BC18, H3C13, H4C1, H4C11, H4C4, H4C5, HADH, HAS2, HAUS2, HBE1, HDAC11, HDAC2, HDAC4, HDAC9, HDGF, HDLBP, HELLS, HERPUD1, HES1, HEXIM1, HEXIM2, HIBADH, HINT1, HIP1, HK2, HLA-A, HLA-C, HLA-DMA, HLA-DMB, HLA-DPA1, HLA-DRA, HMG20B, HMGA1, HMGB2, HMGB3, HMGN2, HMMR, HMOX1, HNRNPA1, HNRNPA3, HNRNPDL, HNRNPR, HNRNPU, HOXD3, HPRT1, HRAS, HSD17B8, HSP90AA1, HSPA13, HSPA1B, HSPA5, HSPA9, HSPD1, HSPE1, HTRA1, HTT, HUS1, HVCN1, HYAL1, HYCC1, ICAM1, ID1, ID2, ID4, IDE, IDH3A, IDI1, IDS, IDUA, IER2, IFIT3, IFIT5, IFNAR1, IFNAR2, IFNGR1, IFNGR2, IFRD2, IFT57, IGF1R, IGFBP2, IGFBP5, IGFBP7, IKBKB, IKBKG, IL10RB, IL13RA1, IL16, IL17RB, IL1RAP, IL4R, IL6ST, ILK, IMP4, INIP, INPP5E, IPO5, IQGAP3, IRAK1, IRAK4, IRF3, IRS1, IRS2, ISG15, ITGA2, ITGA6, ITGA7, ITGAV, ITGB8, ITGBL1, ITM2C, ITSN1, JAG1, JAK1, JAKMIP2, JAZF1, JKAMP, JMJD8, JUN, JUNB, KANK2, KAT2A, KAT2B, KAT7, KATNB1, KCNIP1, KCNIP2, KCNK1, KCNK2, KCNN4, KCTD12, KDM3A, KIAA2013, KIF11, KIF2A, KIF4A, KIT, KLC1, KLF10, KLF12, KLF4, KLF7, KLF9, KLHL21, KLHL24, KPNA2, LACTB2, LAMA3, LAMB1, LAMB2, LAMTOR3, LAPTM4B, LAPTM5, LARGE1, LARGE2, LASP1, LATS1, LDHA, LEKR1, LEPROT, LGALS1, LGALS3, LGALSL, LGI4, LIF, LIG3, LIMCH1, LIMD1, LIN54, LIN7B, LIN7C, LIPA, LIPT2, LITAF, LLGL2, LMNA, LMNB1, LPCAT1, LPCAT3, LRATD2, LRP1, LRP2, LSM2, LSM3, LTB4R, LTBP4, LTBR, LUM, LYN, LYRM1, LYRM2, LYSMD1, LZTR1, M6PR, MACO1, MAD1L1, MAD2L1, MAD2L2, MAF, MAGEA6, MAGI2, MAGT1, MALT1, MAML1, MAML2, MAN1C1, MAN2A1, MANF, MAP1LC3B, MAP2, MAP2K1, MAP2K3, MAP2K6, MAP3K13, MAP3K14, MAP3K20, MAP3K5, MAP3K6, MAP3K7, MAP4K1, MAP4K4, MAP4K5, MAP7D3, MAPK1, MAPK10, MAPK11, MAPK12, MAPK14, MAPK1IP1L, MAPK3, MAPK8, MAPK8IP1, MAPK8IP3, MAPRE3, MARK2, MATR3, MAX, MAZ, MBD2, MBNL2, MBOAT1, MBP, MCM10, MCM2, MCM3, MCM4, MCM5, MCM6, MCM7, MCOLN3, MCTS1, MDFI, MDH1, MDK, MDM4, MECP2, MED15, MEIS2, MERTK, MET, METAP2, MFN1, MFN2, MFSD1, MGAT1, MGAT4A, MGLL, MGP, MIB1, MICAL2, MICB, MIIP, MINPP1, MLLT3, MLYCD, MMP17, MORF4L1, MPHOSPH6, MPP1, MPP3, MRE11, MRI1, MRPL15, MRPL19, MRPL27, MRPL35, MRPL4, MRPL44, MRPL53, MRPS12, MRPS31, MRPS34, MSH2, MSH6, MSL1, MSL2, MSRA, MT1G, MT2A, MTDH, MTIF3, MTR, MTRR, MTSS1, MTUS1, MVB12B, MXD4, MXI1, MYB, MYBBP1A, MYBL1, MYBL2, MYC, MYCL, MYEF2, MYL12B, MYO18A, MYO9B, N4BP2L1, NAA16, NAAA, NAP1L1, NAPRT, NBN, NCAM1, NCAM2, NCAPG, NCAPH, NCK1, NDC1, NDC80, NDN, NDRG4, NDUFA10, NDUFA13, NDUFA2, NDUFA6, NDUFB7, NDUFB8, NDUFC1, NDUFS1, NDUFS3, NDUFS4, NDUFV2, NDUFV3, NECAB3, NECTIN2, NEIL1, NEK2, NEK6, NF1, NF2, NFATC1, NFATC2, NFE2L3, NFIX, NFKB1, NFKBIA, NFKBIL1, NHERF1, NHP2, NID1, NKD1, NKX3-1, NLK, NLRX1, NMB, NME2, NME7, NMI, NMT1, NOC4L, NOD2, NOTCH2, NOTCH3, NPAS2, NPAS3, NPEPPS, NPM1, NPM3, NPRL2, NQO1, NQO2, NR2C1, NR2C2, NR4A1, NR4A2, NR4A3, NRAS, NRCAM, NRIP3, NRTN, NSD1, NSDHL, NSG1, NSUN4, NT5C2, NTHL1, NTS, NUDT1, NUDT3, NUP153, NUP205, NUP214, NUP62, NUPR1, OAS1, OAS3, OAZ2, OAZ3, OCRL, ODC1, OGFOD3, OGG1, OIP5, OPTN, ORC6, OSER1, OSR1, OSTF1, P2RX5, P4HA1, P4HA2, P4HB, PABIR1, PABPC4, PAG1, PAM, PAM16, PANX1, PAPSS1, PARD3, PARD6A, PARD6B, PARD6G, PARK7, PARN, PARP3, PARP6, PATL1, PAWR, PBK, PBLD, PBRM1, PC, PCDH17, PCDH7, PCDH9, PCF11, PCLO, PCNA, PCNP, PCOLCE2, PDCL, PDE3A, PDGFA, PDGFD, PDGFRA, PDGFRL, PDIA2, PDIA3, PDK2, PDLIM3, PDXK, PEA15, PECR, PELP1, PER3, PERP, PEX11A, PEX2, PEX5, PEX6, PFAS, PFKFB3, PGK1, PGM2L1, PGP, PHB2, PHF11, PHLPP2, PI4KA, PIAS1, PIF1, PIGC, PIK3C3, PIK3CA, PIK3CB, PIK3R1, PIK3R2, PINX1, PIP5K1A, PIP5K1C, PIR, PISD, PKD2, PKM, PKN2, PLA2G4A, PLAAT3, PLAAT4, PLAT, PLAUR, PLCB3, PLCB4, PLCG1, PLEC, PLEKHA2, PLEKHA7, PLEKHB1, PLEKHB2, PLIN2, PLK1, PLP1, PLPBP, PLPP1, PLTP, PLXNA1, PML, PMP22, PNMA2, PNPLA6, POLA1, POLD1, POLR2A, POLR2C, POLR2D, POLR2G, POLR2L, POLR3A, POLR3B, POMT1, POMZP3, POSTN, PPARGC1A, PPFIA1, PPIC, PPID, PPIF, PPM1H, PPP1CA, PPP1R13B, PPP1R26, PPP2CA, PPP2R5D, PPT1, PRDX2, PREB, PRKACA, PRKACB, PRKAG1, PRKAR2B, PRKCA, PRKCD, PRKDC, PRPF6, PRPS1, PRR7, PRSS23, PRUNE2, PSD3, PSEN2, PSIP1, PSMA1, PSMA2, PSMA5, PSMA6, PSMB2, PSMB5, PSMB7, PSMB8, PSMD10, PSMD12, PSMD13, PSMD2, PSMD3, PSMD7, PSMD9, PSME1, PSME2, PSMF1, PSMG1, PTK7, PTPA, PTPN13, PTPN14, PTPN18, PTPRE, PTPRK, PTPRO, PTTG1, PURA, PXDN, PXN, PYCR1, PYGB, QPRT, QSOX1, QTGAL, RAB14, RAB1A, RAB2A, RAB32, RAB3A, RAB3GAP1, RABEP1, RABGAP1L, RAC1, RAC3, RAD23B, RAD51AP1, RAD54B, RAE1, RALGDS, RALGPS1, RAN, RAP1GDS1, RARRES2, RARS1, RASSF8, RBBP4, RBBP6, RBBP7, RBBP8, RBL2, RBM6, RBMS1, RBMS2, RBX1, RCAN2, RCC1, RCL1, RCOR1, RDH10, RECK, RELB, RETSAT, REXO2, RFC4, RGL1, RGS14, RGS16, RGS17, RGS3, RGS5, RHEB, RHOA, RHOB, RHOT2, RIDA, RIF1, RIN2, RINT1, RIPK2, RIT1, RMND1, RMND5B, RNASE4, RND3, RNF115, RNF144B, RNF168, RNF19A, RNF19B, RNF213, RO60, ROM1, RP2, RPA2, RPF1, RPL13A, RPL22, RPL23A, RPL27A, RPL28, RPL29, RPL35A, RPL36AL, RPL38, RPL39, RPL7, RPS11, RPS16, RPS19, RPS27A, RPS28, RPS29, RPS3A, RRM1, RRP1B, RTN4, RUNX2, RUVBL1, RUVBL2, RXRA, RYBP, S100A13, S100B, S1PR2, SAC3D1, SAE1, SALL4, SAMHD1, SAR1B, SAT1, SCARB2, SCARF2, SCG5, SCHIP1, SCP2, SCRN3, SDAD1, SDC1, SDC4, SEC23A, SEC61A1, SEC61B, SEC63, SECISBP2, SELENOM, SEMA3A, SEMA3C, SEMA4D, SEMA6A, SEPSECS, SERBP1, SERINC1, SERINC5, SERPINH1, SERTAD2, SESN1, SETX, SF3A1, SF3B3, SFRP1, SGK1, SGMS1, SGSH, SH2B2, SH3YL1, SHC1, SHC2, SHMT1, SHMT2, SIL1, SIPA1L2, SIX1, SKA3, SKIC2, SLBP, SLC12A2, SLC16A3, SLC16A6, SLC17A9, SLC19A1, SLC1A3, SLC1A5, SLC22A23, SLC25A20, SLC25A37, SLC26A4, SLC27A1, SLC27A3, SLC29A2, SLC2A3, SLC2A4RG, SLC31A1, SLC31A2, SLC38A3, SLC44A2, SLC4A7, SLC5A3, SLC5A6, SLC6A8, SLC7A11, SLC7A2, SLC7A5, SLPI, SMAD2, SMAD3, SMAD4, SMAD5, SMAGP, SMARCA2, SMARCA4, SMC2, SMC4, SMG1, SMG5, SMO, SMOC1, SMPD4, SMURF1, SMYD3, SNRPB, SNRPE, SNTB1, SNX12, SNX18, SNX2, SNX21, SOCS2, SOD1, SORBS1, SOS2, SOX4, SPAG4, SPAG5, SPARC, SPAST, SPATS2, SPDL1, SPINT1, SPIRE1, SPOCK1, SPP1, SPTAN1, SPTBN1, SPTLC2, SQSTM1, SRC, SRF, SRM, SRP72, SRPX, SRRM1, SRSF1, SRSF2, SRSF5, SRSF6, SRSF7, SSB, SSBP2, SSBP3, SSR1, SSR2, SSX1, ST3GAL1, ST3GAL6, STAM2, STAT2, STAT5B, STBD1, STC1, STC2, STK10, STK11, STK17A, STK25, STOML2, STRADA, STRADB, STT3B, STX16, STX1A, STX3, SUCLG2, SUPT16H, SUPT4H1, SVIL, SYNPO, TAB2, TACC3, TAF1, TAF12, TAF1C, TAF1D, TAF9, TAGLN2, TAOK2, TAP2, TAPBP, TAPBPL, TATDN2, TAX1BP3, TBC1D1, TBC1D10A, TBL1X, TBX2, TCEA1, TCERG1, TCF3, TCF4, TCF7, TCF7L1, TCF7L2, TCIRG1, TCTN3, TDP1, TENT2, TERF2IP, TFAM, TFDP1, TFPI2, TFRC, TGFB1I1, TGFB2, TGFB3, TGFBR1, TGFBR2, TGFBR3, TGM4, TGS1, THBS1, THBS2, THBS4, THRA, THRAP3, THRB, THUMPD2, THUMPD3, TIMCC, TIMM17A, TIMM17B, TIMM50, TIMP4, TIPIN, TJP2, TK1, TK2, TLE1, TLE3, TLN1, TM4SF1, TM7SF2, TMCC1, TMCO4, TMEFF1, TMEM132A, TMEM168, TMEM176B, TMEM263, TMEM39B, TMEM47, TMEM53, TMF1, TMPO, TMTC3, TMX1, TNFAIP3, TNFRSF11A, TNFRSF12A, TNFRSF1A, TNFRSF21, TNFSF10, TNK1, TNPO1, TNS3, TOB1, TOB2, TOGARAM1, TOMM20, TOMM22, TOP1, TP53, TPD52L1, TPM3, TPP2, TPPP, TPT1, TRADD, TRAF1, TRAF2, TRAF3IP2, TRAF4, TRAF7, TRAIP, TRIB3, TRIM14, TRIM21, TRIM23, TRIM28, TRIM33, TRIP13, TRPM2, TRPS1, TSC22D1, TSHZ1, TSPAN12, TSPAN17, TSPAN4, TSPAN7, TSR1, TTC3, TTC7B, TTK, TUB, TUBA1A, TUBA4A, TUBA8, TUBB3, TUBB4B, TUBG1, TUFT1, TWSG1, TXNDC5, TXNIP, TYMS, UBA52, UBE2B, UBE2C, UBE2D1, UBE2D2, UBE2D3, UBE2H, UBE2J2, UBE2Q2, UBE2S, UBE4B, UBL4A, UBP1, UBXN4, UBXN6, UFM1, UGP2, UGT2B7, UQCR11, USP11, USP18, USP20, USP36, USP47, USP7, USP8, USPL1, VAMP8, VAV2, VCAN, VDAC2, VEGFA, VEGFB, VGLL3, VLDLR, VPS25, VPS35, VPS37C, VPS50, VPS8, VPS9D1, VWF, WASF3, WDFY1, WDR91, WFDC1, WIPF1, WRAP53, WRN, WWTR1, XBP1, XPO6, XRCC5, YBX1, YBX2, YDJC, YIF1B, YIPF1, YIPF2, YIPF3, YKT6, YTHDF2, YWHAE, ZBED6, ZBTB18, ZC3H11A, ZC3HAV1, ZCCHC14, ZFP37, ZFX, ZMAT3, ZMPSTE24, ZMYM5, ZNF165, ZNF174, ZNF3, ZNF395, ZNF416, ZNF516, ZNF587, ZNF599, ZNF600, ZNF608, ZNF667, ZNF703, ZNF740, ZNHIT3, ZSCAN18, ZYX

Column: NIHMS882515-supplement-Supp_Table_4.xlsx-GSEA_Genesets_Analyzed-SLC25A22
Caption: to annotate differentially enriched biological pathways (Fig. 2b, c, Extended Data Fig. 4, and **Supplementary Table 4a–f**)
Genes (1708): AAAS, AADAT, ABAT, ABCA8, ABCB6, ABCE1, ABL1, ACAA1, ACADS, ACADSB, ACAT2, ACLY, ACO2, ACP2, ACSL4, ACSM3, ACTB, ACVR1, ACVR1B, ACYP2, ADA2, ADAM10, ADAM17, ADAM19, ADAM22, ADAMTS8, ADAP1, ADCY2, ADCY3, ADCY9, ADD1, ADM, ADORA2A, ADORA2B, ADRB2, AFAP1L2, AGFG1, AGPAT1, AHNAK2, AIF1L, AIFM2, AIP, AK1, AKAP10, AKAP9, AKT2, ALAS1, ALDH2, ALDH4A1, ALDOA, ALG2, ALG3, ALG5, ALG8, ALKBH3, AMIGO2, AMOT, ANAPC13, ANK3, ANKRD28, ANLN, ANP32E, ANXA2, ANXA4, AP1S1, AP3S2, AP4S1, APC, APEX1, APLP2, APOC2, APOE, AQP11, AR, ARAP1, ARAP2, ARF6, ARFGEF1, ARGLU1, ARHGAP35, ARHGDIA, ARHGEF10, ARHGEF18, ARHGEF2, ARHGEF3, ARID5B, ARIH1, ARL2, ARL4A, ARNT, ARSA, ASAP2, ASF1A, ASNS, ASPM, ATAD3B, ATE1, ATF1, ATF4, ATG4C, ATOX1, ATP11A, ATP11B, ATP1A1, ATP2A1, ATP2A2, ATP2A3, ATP5F1E, ATP5MC2, ATP5MC3, ATP5MF, ATP5MJ, ATP5PD, ATP6V0E1, ATP6V1B2, ATP6V1C1, ATP6V1E1, ATP7B, ATXN7, AUH, AURKA, AVL9, B3GALT2, B4GALT1, B4GALT4, B4GALT7, BACE2, BAD, BAK1, BARD1, BAX, BBC3, BCAR3, BCAT1, BCL10, BCL2, BCL2L1, BCL6, BCL7A, BCL9, BCOR, BCS1L, BDP1, BECN1, BEX2, BEX4, BICD2, BIK, BIRC3, BLVRA, BMPR2, BNIP3, BNIP3L, BRCA1, BRD1, BRD8, BTBD3, BTG2, BUB1, BYSL, BZW1, C11orf96, C16orf89, C17orf100, C1QBP, C1R, C1orf21, C2, C5, C6orf62, CA12, CAB39, CACNB2, CALM2, CAMK1, CAMLG, CAMSAP2, CAP1, CAPG, CAPS2, CAPZB, CARD10, CASP7, CASP8, CBL, CBR1, CBS, CBX3, CCDC6, CCNA2, CCNB2, CCNC, CCND1, CCND3, CCNE1, CCNE2, CCNG1, CCNG2, CCNH, CCNL2, CCPG1, CCT4, CD164, CD200, CD276, CD2BP2, CD36, CD47, CD55, CD74, CD9, CDC20, CDC25B, CDC25C, CDC37L1, CDC42BPA, CDC42BPG, CDC42EP5, CDC42SE2, CDC6, CDC7, CDCA7, CDH1, CDH11, CDH13, CDK1, CDK11B, CDK2AP2, CDK6, CDK7, CDKL5, CDKN1A, CDKN1B, CDKN2C, CDR2L, CEBPD, CELSR2, CEMIP2, CENPC, CENPE, CENPF, CENPQ, CEP55, CEP57, CEP72, CEP76, CERS4, CFLAR, CGN, CGREF1, CHAF1A, CHAF1B, CHD6, CHEK1, CHEK2, CHFR, CHLSN, CHML, CHMP2B, CHN1, CHPT1, CHRNB1, CIMIP2C, CITED4, CKLF, CKS1B, CKS2, CLIC4, CLN3, CLN5, CLSTN1, CNOT2, CNOT8, COA3, COCH, COL15A1, COL18A1, COL24A1, COL25A1, COL3A1, COL4A5, COL4A6, COL6A1, COL8A2, COPB2, COPS5, CORO1C, CORO2A, COX17, COX6C, COX8A, COXFA4, CPEB1, CPLANE1, CPT1B, CPVL, CRACD, CRAMP1, CRB3, CREBBP, CREBRF, CRIM1, CRIP2, CRIPT, CRK, CS, CSDE1, CSE1L, CSF1, CSGALNACT1, CSK, CSNK1D, CSNK1E, CSNK1G2, CSRNP2, CSRP2, CTDNEP1, CTDSPL, CTHRC1, CTNNA1, CTNNB1, CTNS, CTSB, CTSC, CTSL, CUL1, CUL7, CX3CL1, CXADR, CXCL16, CXCR4, CYB5R2, CYBB, CYC1, CYFIP1, CYFIP2, CYP1B1, CYP27A1, CYP27B1, CYP2J2, CYP2R1, CYP51A1, CYTH1, DACH1, DARS1, DAXX, DBT, DCLK2, DCPS, DCTD, DCTN1, DDIT3, DDR1, DDX1, DDX11, DDX17, DDX18, DDX19B, DDX31, DDX47, DEDD, DENND2B, DEPDC1, DESI1, DGCR6, DGKA, DGKE, DHCR24, DHX33, DHX8, DIABLO, DIXDC1, DLD, DLG4, DLGAP4, DLGAP5, DMC1, DMD, DMXL1, DNAJA2, DNAJA3, DNAJB1, DNAJB11, DNAJB6, DNAJB9, DNAJC19, DNAJC9, DNM1L, DNMBP, DNMT1, DNMT3A, DNPH1, DOCK1, DOLPP1, DPM3, DPP3, DPYD, DRAM2, DRC4, DST, DSTN, DTL, DTNA, DUSP16, DUSP2, DUSP22, DUSP3, DUSP5, DUSP6, DUSP7, DUSP9, DVL2, DYNC1H1, DYNLL1, E2F1, E2F7, EARS2, EBP, ECHDC2, ECI1, ECM1, ECSIT, EEF1D, EEF1G, EFNA4, EFTUD2, EGR2, EHBP1, EHHADH, EIF2AK3, EIF2B5, EIF3D, EIF3G, EIF3H, EIF3I, EIF4A1, EIF4A3, EIF4H, EIF5A, ELL2, ELOB, ELOVL5, ELOVL6, EMILIN3, EML1, EMP1, EMP3, ENDOG, ENG, ENO2, ENO3, ENOX2, ENPP5, EOLA1, EPB41, EPB41L2, EPHA2, EPOR, EPS8, ERAL1, ERAP1, ERCC1, ERCC5, ERG28, ERH, ESD, ETF1, ETFB, ETFDH, ETNPPL, ETS1, ETV4, EWSR1, EXO1, EXOC2, EXOSC9, EXT1, EZH1, EZH2, EZR, F12, FADS1, FAH, FAM3C, FAN1, FARS2, FARSA, FASN, FBLIM1, FBP1, FBXO3, FBXO8, FBXW11, FDFT1, FDXR, FERMT1, FERRY3, FES, FEZ2, FGD1, FGD4, FGF2, FGF7, FGFR1OP2, FGFR2, FHIT, FKBP3, FLOT1, FNBP4, FOS, FOSL1, FOXJ3, FOXM1, FRAT1, FRAT2, FRZB, FSD1L, FST, FSTL1, FTO, FUBP1, FURIN, FUS, FUT4, FXN, FYTTD1, FZD8, G3BP1, G3BP2, GAB1, GABARAPL2, GABRQ, GADD45G, GAL, GALNT18, GALNT3, GAPVD1, GART, GATAD2A, GATB, GBE1, GBP1, GBP2, GCHFR, GCNT2, GDI1, GDPD1, GEM, GFER, GGA1, GGCT, GGNBP2, GID8, GINS2, GJA1, GK, GLCCI1, GLTP, GLUD1, GLUL, GMDS, GMPR, GNAI2, GNAQ, GNAS, GNB1, GNB3, GNB4, GNE, GNG11, GNPAT, GNS, GOLM1, GOSR1, GOT1, GOT2, GPAT4, GPATCH4, GPCPD1, GPD1, GPD2, GPLD1, GPM6A, GPR107, GPR137B, GPR21, GPX1, GRB10, GRK5, GSDME, GSK3B, GSN, GSPT1, GSTA4, GTF2A1, GTF2B, GTF2H3, GTF2H4, GTF2H5, GTF2I, GTF3C2, GTSE1, H1-6, H2AC20, H2BC17, H2BC21, H2BC9, H3-3B, H3C8, H4C12, H4C13, H4C16, H4C3, H4C4, H6PD, HACL2, HADHA, HAPLN1, HDAC1, HDAC3, HEATR1, HERC2, HERPUD1, HEXB, HEXIM1, HEXIM2, HEY2, HGS, HIC2, HINFP, HINT1, HINT3, HIVEP3, HLA-A, HLA-C, HLA-DMA, HLA-DPA1, HLA-DPB1, HLF, HMBS, HMGA1, HMGB1, HMGB2, HMGCS1, HMGN2, HMMR, HMOX1, HNRNPA1, HNRNPA2B1, HNRNPC, HNRNPD, HNRNPH1, HNRNPU, HOXD11, HPCAL1, HPS5, HRAS, HRK, HSCB, HSD17B6, HSP90AA1, HSPA6, HSPA8, HSPH1, HTATSF1, HYAL1, IARS1, ICA1, ICAM1, ID2, ID3, ID4, IDE, IDH1, IDH2, IFI6, IFIT1, IFNAR1, IFRD1, IGF2BP2, IGF2BP3, IGFBP4, IGFBP5, IKBKB, IL12A, IL6R, IL6ST, ILF3, ING5, INSR, INTS11, INTS8, IQGAP1, IQGAP3, IRF1, IRF2BP2, IRF2BPL, IRF3, IRF4, IRF7, IRS2, IRX3, ISCA1, ISG20, ITGA1, ITGAV, ITGB1, ITGB3, ITGB5, ITPK1, ITPR1, ITPR2, JAG2, JAM3, JARID2, JAZF1, JMJD1C, JMJD6, JPT1, JUNB, JUND, KALRN, KARS1, KAT2A, KAT6B, KATNA1, KATNB1, KAZN, KCNH2, KCNIP2, KCNJ14, KCNJ3, KCNN2, KCNN4, KDELR3, KDM3A, KDM4A, KHSRP, KIAA0930, KIF11, KIF18B, KIF20B, KIF23, KIF2C, KIF5B, KIN, KLF10, KLF4, KLF5, KLF9, KLHL24, KLK6, KNTC1, KPNA2, KPNA6, KRT18, LAMB2, LAMC3, LAP3, LAPTM4B, LARGE2, LASP1, LAT, LATS2, LAYN, LBH, LDLR, LEF1, LGALS1, LGALS3, LHX6, LIF, LIFR, LIG1, LIMCH1, LIMK1, LIN7A, LIN7B, LIPG, LMNA, LMO4, LONP1, LONP2, LOX, LOXL3, LPGAT1, LPIN2, LRMDA, LRP2, LRR1, LSM3, LSM5, LTA4H, LTB4R2, LTBP1, LUM, LYPD6, LYPLA2, LYSMD4, MACF1, MAD2L1, MAGED2, MAGEE1, MAGI2, MAGOH, MAML1, MAML3, MAN2C1, MAOA, MAP1LC3B, MAP2K1, MAP2K2, MAP2K3, MAP2K5, MAP2K6, MAP3K14, MAP3K7, MAP4, MAP4K1, MAP7D2, MAPK1, MAPK11, MAPK12, MAPK14, MAPKAPK2, MAPKAPK3, MAPKAPK5, MAPRE3, MAPT, MARCKS, MARK3, MAST2, MAT1A, MATN1, MATN2, MBD1, MBNL3, MBOAT1, MBOAT7, MBTPS2, MCM2, MCM5, MCM6, MCM7, MCUB, MDFI, MDFIC, MDH1, MDK, MDM2, MEF2D, MERTK, MET, METRNL, MFHAS1, MGP, MGST3, MIA, MICB, MID1IP1, MIDEAS, MKNK1, MKNK2, MMD, MMP16, MMP2, MOBP, MOSMO, MPG, MPHOSPH8, MPHOSPH9, MPP1, MPPE1, MR1, MRPL51, MRPS12, MRPS18C, MRPS22, MSH2, MSH3, MSN, MSRB1, MT1A, MT2A, MT3, MTAP, MTF2, MTFR2, MTG2, MTHFD1, MTHFD2, MTHFR, MUS81, MX1, MXD1, MXD4, MXI1, MXRA8, MYADM, MYB, MYBBP1A, MYBL1, MYBL2, MYC, MYD88, MYH14, MYLK, MYO9B, MYOM1, NAA16, NAGLU, NAP1L1, NAP1L4, NAPA, NASP, NAT9, NBEA, NBL1, NCOA1, NCOA3, NCOR1, NDC1, NDC80, NDRG1, NDST1, NDUFAB1, NDUFB6, NDUFS1, NDUFS2, NDUFS3, NDUFS4, NDUFV1, NDUFV2, NEDD4, NEDD4L, NEDD9, NEIL1, NEK2, NEK6, NELFCD, NF2, NFATC2, NFATC2IP, NFE2L2, NFKB2, NFKBIE, NFKBIZ, NFYC, NGLY1, NID2, NKX2-2, NLGN1, NMNAT1, NOCT, NOD1, NOD2, NOL12, NOL7, NOTCH4, NOVA1, NPC2, NPDC1, NPL, NPLOC4, NPM1, NPR3, NR2C1, NR2F2, NR3C1, NR6A1, NRAS, NRN1, NRP2, NSMAF, NTHL1, NUAK1, NUCB2, NUCKS1, NUF2, NUFIP1, NUMA1, NUP205, NUP210, NUP62, NUP93, NUP98, NUPR1, NUSAP1, NXT2, OAS1, OCEL1, ODF2, OGFR, OGG1, OIP5, OLIG1, OPLAH, ORAI2, ORC1, ORC2, ORC4, ORC5, OSBPL5, OSER1, OSR1, OXSR1, P3H4, P4HB, PAICS, PALLD, PALMD, PANX2, PAPLN, PARD3, PARD6B, PARP4, PARP9, PBX1, PBX2, PC, PCBD1, PCCB, PCDH18, PCDH7, PCDHB5, PCM1, PCNP, PCOLCE2, PCSK6, PCYT2, PDAP1, PDCD11, PDCD4, PDCD5, PDE3A, PDE4DIP, PDE6B, PDE6D, PDGFRA, PDLIM1, PDLIM3, PDXK, PDXP, PDZD4, PELI1, PELI2, PELP1, PER2, PEX11A, PEX3, PFKFB3, PFKP, PFN1, PGAP1, PGLS, PHB1, PHF3, PHLDA1, PHLDA2, PHLDA3, PHLPP1, PHTF2, PI4KA, PIAS3, PICALM, PIGV, PIK3AP1, PIK3C2B, PIK3C3, PIK3CB, PIK3CD, PIK3R1, PIK3R2, PIP4K2B, PIP5K1A, PKIB, PLA2G12A, PLA2G4B, PLAUR, PLCB1, PLCB3, PLCB4, PLCG1, PLD3, PLEC, PLEKHA4, PLEKHG2, PLEKHH1, PLEKHH2, PLIN2, PLIN3, PLK2, PLOD2, PLPP1, PLPP3, PLS1, PLTP, PMAIP1, PML, PMP22, PMPCA, PNP, POLA1, POLD2, POLD3, POLH, POLK, POLR2B, POLR2E, POLR2F, POLR2H, POLR2J, POLR3E, POP7, PORCN, POSTN, PPARA, PPARD, PPARGC1B, PPAT, PPIC, PPIF, PPP1R10, PPP1R15A, PPP2CA, PPP2CB, PPP2R2B, PPP2R5C, PPP2R5E, PPP3CA, PPP3CB, PPP3R1, PRAG1, PRCP, PREX1, PRIM1, PRKACA, PRKACB, PRKCA, PRKCE, PRMT2IP, PRRX1, PRUNE2, PSEN1, PSMA2, PSMA4, PSMA6, PSMA7, PSMB1, PSMB2, PSMB3, PSMB5, PSMB6, PSMB8, PSMB9, PSMC6, PSMD10, PSMD11, PSMD13, PSMD3, PSMD4, PSMD6, PSMD8, PSME1, PSME2, PSME4, PSPH, PTBP1, PTGR3, PTK2B, PTPN12, PTPN14, PTPN2, PTPN4, PTPRA, PTPRCAP, PTPRG, PTPRK, PTPRM, PXDN, PXK, PXMP2, PXN, PXYLP1, PYGL, PYROXD2, QKI, QPRT, RAB14, RAB2A, RAB2B, RAB31, RAB4B, RAB5C, RAB7A, RAB8B, RABAC1, RABEP1, RABGAP1L, RAC1, RACGAP1, RAD17, RAD21, RAD23A, RAD51D, RAD54B, RAD54L2, RALA, RAMAC, RAN, RANBP2, RANBP6, RAPGEF1, RAPGEF4, RARB, RASA1, RASA3, RASL11A, RASSF2, RASSF5, RB1, RBM14, RBP1, RBPJ, RBPMS, RCAN1, RCC1, RCE1, RCOR1, RDH10, RDX, RECK, REL, RELA, RERE, REXO2, RFC2, RFC3, RFNG, RGL1, RGS2, RHOA, RHOB, RHOC, RHOF, RHOG, RHOQ, RHOT1, RIC1, RIF1, RIGI, RIN2, RIPK2, RIPK4, RIT1, RNASEH1, RNASEK, RNF11, RNF13, RNF150, RNF152, RNF181, RNF187, RNF213, RNF5, RNF7, ROCK1, ROPN1L, ROR1, RP9, RPA3, RPGRIP1L, RPL10, RPL13, RPL18, RPL23A, RPL26L1, RPL27A, RPL28, RPL29, RPL31, RPL36AL, RPL41, RPL7A, RPLP0, RPP40, RPS12, RPS13, RPS15, RPS19, RPS2, RPS20, RPS27A, RPS29, RPS6KA5, RPS6KC1, RRM1, RRM2, RRS1, RSRP1, RTP4, RTRAF, RUNX2, RUVBL1, RYBP, S100A10, S100A11, S100A6, SALL2, SAP18, SARAF, SART3, SASS6, SAT1, SBNO2, SCAF11, SCARB2, SCN4B, SCRIB, SCUBE1, SDC2, SDHA, SDHAF3, SDHB, SDHC, SDHD, SEC23A, SEC24B, SELENBP1, SEMA3B, SEMA4B, SEMA5A, SEMA6A, SENP8, SEPSECS, SERPINA3, SERPINB6, SERTAD1, SESN2, SFPQ, SFRP1, SFRP2, SFXN3, SGK1, SGPL1, SH3KBP1, SH3RF1, SHC1, SIAH2, SIKE1, SIRPA, SIRT3, SKI, SKP1, SLC12A6, SLC13A3, SLC16A1, SLC16A3, SLC19A1, SLC1A3, SLC1A4, SLC1A5, SLC20A1, SLC20A2, SLC25A12, SLC25A13, SLC25A37, SLC25A39, SLC25A45, SLC25A5, SLC2A11, SLC2A4, SLC35B2, SLC35B4, SLC35D1, SLC35D2, SLC38A2, SLC3A2, SLC41A2, SLC44A1, SLC44A2, SLC5A3, SLC5A6, SLC6A6, SLC7A1, SLC7A5, SLC7A8, SLIT2, SMAD3, SMAD7, SMARCA2, SMARCC1, SMC1A, SMG7, SMIM19, SMURF1, SMURF2, SMYD2, SNAP25, SNAPIN, SNIP1, SNRK, SNRNP27, SNRPB, SNTB2, SNU13, SNX13, SNX14, SNX3, SNX5, SNX9, SOCS2, SOCS3, SOD1, SOD2, SORBS3, SOX2, SP110, SPARC, SPART, SPATA2, SPATS2L, SPC24, SPCS1, SPCS3, SPG11, SPHK1, SPP1, SPPL3, SQSTM1, SRA1, SREBF1, SRP14, SRPX, SRSF10, SRSF12, SRSF5, SRSF7, SRSF8, SRSF9, SSBP2, SSH3, SSPN, ST3GAL5, ST6GALNAC4, ST6GALNAC6, STARD10, STAT1, STAT3, STC1, STEAP1, STIM2, STIP1, STK17A, STK32B, STK38, STK38L, STK39, STK4, STK40, STMN1, STRADB, STX1A, SUB1, SUDS3, SUGT1, SULF2, SUMO1, SUPV3L1, SURF1, SUZ12, SVIL, SYNE2, SYNJ1, SYNPO, SYP, SYPL1, SYT11, SYTL2, TAB1, TACC3, TAF1, TAF10, TAF12, TAF5, TANGO2, TARBP2, TAX1BP3, TBC1D9, TBC1D9B, TBCB, TBK1, TBL1X, TCF12, TCF3, TCF7, TCIRG1, TDRKH, TECR, TEF, TENT4A, TERF1, TERF2, TF, TFAP2A, TFCP2L1, TFDP1, TFPI2, TFRC, TGFB3, TGFBR1, TGFBR3, TGIF1, TGOLN2, THEMIS2, TIAM1, TIMCC, TIMM13, TIMM17B, TIMM9, TIMP2, TIMP3, TK1, TLCD3A, TLE4, TLE5, TLN2, TLR2, TLR3, TM7SF2, TMBIM6, TMC7, TMED2, TMED3, TMED7, TMEFF1, TMEM102, TMEM106C, TMEM158, TMEM167A, TMEM192, TMEM223, TMEM38B, TMEM64, TMPO, TMSB15B, TMTC1, TNFAIP3, TNFAIP6, TNFAIP8, TNFRSF10B, TNFRSF11A, TNFRSF12A, TNFRSF19, TNFSF13, TNIP1, TNK1, TNK2, TNNI3, TNPO3, TONSL, TOP1, TOP2A, TOP6BL, TP53, TP53BP2, TP53I11, TP53INP1, TPCN1, TPD52, TPD52L1, TPI1, TPM2, TPP1, TPP2, TPRKB, TPX2, TRA2A, TRABD, TRADD, TRAF1, TRAF5, TRAF6, TRAM2, TRAPPC1, TRAPPC9, TREX1, TRIM16, TRIM23, TRIM28, TRIM62, TRIM8, TRIO, TRIP13, TRMT61A, TRNT1, TRPV1, TRPV4, TSC1, TSC2, TSC22D1, TSC22D3, TSPAN3, TSPAN33, TSPAN6, TSPAN7, TSPYL1, TTC23, TTC27, TTC3, TUBA4A, TUBE1, TUBG1, TUBGCP2, TUBGCP5, TXNRD1, UBA1, UBA52, UBA7, UBE2C, UBE2D1, UBE2G1, UBE2J1, UBE2L3, UBE2QL1, UBE2S, UBE2V2, UBE3B, UBXN1, UCK2, UGCG, UGT8, UHMK1, UNG, UNKL, UQCRB, UQCRC1, URB1, USP1, UTP18, UTP20, UTP25, VAMP5, VARS1, VCAN, VCL, VCP, VCPIP1, VCPKMT, VDAC3, VEGFA, VGLL4, VIM, VKORC1, VLDLR, VPS54, VPS8, VRK1, VWA5A, WARS1, WASF1, WBP1L, WDR3, WDR62, WFDC2, WSB1, WWC1, WWC2, WWP2, YAF2, YARS1, YEATS4, YES1, YIPF2, YKT6, YPEL2, YTHDF1, YWHAB, YWHAG, YWHAZ, ZBED8, ZBTB5, ZC3H12C, ZDHHC20, ZDHHC8, ZFAND1, ZFP36, ZFP36L1, ZFR, ZIC1, ZKSCAN1, ZNF101, ZNF175, ZNF219, ZNF22, ZNF229, ZNF236, ZNF311, ZNF367, ZNF521, ZNF558, ZNF654, ZNF668, ZNF675, ZNF74, ZNF76, ZNF804A, ZNF827
